Paper: PMC7038737
Source: Rummagene, which extracts columns of genes from supplementary tables. Genes are given as human symbols even where the study used another organism, and not in the table's order.

Column: EUS-9-37.nxml--Unnamed_0
Caption: (100%) patients in the inconclusive group, and 15 (93.3%) patients in the malignant group [**Table 2**]  Distribution of mutations found in the three patient groupsPatients with pathogenic mutations, n (%)Patients with nonpathogenic mutations, n (%)Genes with known pathogenic mutations, n (%)KRASTP53BRAFCASP8PIK3CASMAD4MET
Genes (7): BRAF, CASP8, KRAS, MET, PIK3CA, SMAD4, TP53
